Gene lists read by software from the paper's tables and supplementary files (Rummagene). Names were converted to human gene symbols, whatever the organism studied; row order is not kept.

Genes (1042): AAR2, ABCB6, ABCB8, ABCC1, ABCC10, ABCD3, ACAD9, ACLY, ACSL3, ACTA1, ACTA2, ACTB, ACTBL2, ACTN1, ACTN2, ACTN3, ACTN4, ACTR2, ACTR3, ACTR3B, ADGRL1, ADGRL2, ADPGK, ADSL, AFG3L2, AGK, AGL, AGPAT5, AHCY, AHNAK, AIFM1, AIP, AK1, AKAP12, AKAP8, AKAP8L, ALDH18A1, ALDH1B1, ALDH1L1, ALDH3A2, ALDOA, ALDOC, ALG1, ALPL, ALYREF, AMFR, ANGEL2, AP3D1, AP3M1, APBB1, APH1A, APMAP, APOOL, ARCN1, ARF1, ARGLU1, ARHGEF11, ARL6IP5, ARL6IP6, ARMC6, ARPC1A, ARPC1B, ARPC2, ARPC3, ARPC4, ARPC5, ARPC5L, ASPH, ATAD3A, ATAD3B, ATL2, ATL3, ATP12A, ATP13A1, ATP1A1, ATP1A3, ATP1B1, ATP1B3, ATP2A1, ATP2A2, ATP2A3, ATP2B1, ATP2C1, ATP5F1A, ATP5F1B, ATP5F1C, ATP5MF, ATP5PO, ATP6AP1, ATP6V0A1, ATP6V1A, ATP6V1H, ATP9A, ATR, ATRN, ATXN10, AUP1, BASP1, BCL11B, BECN1, BRAT1, BSG, BTAF1, BZW1, BZW2, C17orf75, C1QBP, C2CD5, CA3, CABLES1, CACNA2D1, CAD, CALM1, CAMSAP3, CAND1, CAND2, CANX, CAPRIN1, CAPZA1, CAPZB, CARM1, CBS, CCDC40, CCNYL1, CCT2, CCT3, CCT4, CCT5, CCT6A, CCT7, CCT8, CD2BP2, CDC37, CDC42BPB, CDC42EP1, CDC45, CDC73, CDIPT, CDK12, CDS2, CENPL, CEP70, CEPT1, CFL1, CFL2, CHPT1, CHTOP, CIP2A, CKAP4, CKAP5, CKB, CKM, CKMT1A, CKMT2, CLASP1, CLASP2, CLNS1A, CLTC, CMBL, CNNM4, CNP, COG5, COL7A1, COPA, COPB1, COPB2, COPG1, COPG2, COPRS, COQ8A, COQ8B, CORO1C, CPNE8, CSE1L, CSNK1G3, CSTF2, CTNNA1, CTNNB1, CTPS1, CTTN, CUL1, CYBRD1, DAAM1, DAAM2, DARS1, DBN1, DCAF7, DCTN2, DDB1, DDOST, DDX17, DDX20, DDX21, DDX39A, DDX3X, DDX5, DDX6, DERL1, DERL2, DES, DGKE, DHCR24, DHCR7, DHRS7B, DHX15, DHX9, DLAT, DLD, DLST, DNAAF5, DNAH2, DNAJA1, DNAJA2, DNAJA3, DNAJB11, DNAJB12, DNAJC10, DNAJC16, DNM1L, DPF2, DSG2, DST, DYM, DYNC1H1, ECPAS, EDA, EDEM3, EEF1A1, EEF1A2, EEF1B2, EEF1D, EEF1G, EEF2, EFHD1, EFR3A, EFTUD2, EHD1, EIF2B3, EIF2B4, EIF3A, EIF3B, EIF3D, EIF3E, EIF3F, EIF3L, EIF4B, ELAVL1, ELP1, EMC1, EMD, ENO1, ENO3, EPB41, EPB41L2, EPB41L3, EPRS1, ERLIN1, ERLIN2, ESYT1, ESYT2, EXOC1, EXOC2, EXOC3, EXOC4, EZR, FABP5, FAF2, FAM111B, FAM241B, FAM47A, FANCD2, FANCI, FAR1, FARP1, FARP2, FASN, FASTKD1, FASTKD4, FASTKD5, FAU, FBLN7, FHDC1, FIGNL1, FKBP8, FLII, FLNA, FLNC, FLOT1, FLOT2, FLVCR1, FMNL2, FMNL3, FOXC1, FOXP1, FUBP1, FUCA2, FUNDC2, FUS, FUT4, FXR1, FYN, G3BP1, GALNT2, GANAB, GAPDH, GART, GBF1, GCAT, GCDH, GCN1, GEMIN4, GET3, GFAP, GGCX, GGT7, GLIPR2, GLMN, GLT8D1, GLUD1, GNA11, GNA13, GNAI1, GNAI2, GNAI3, GNAO1, GNAQ, GNAS, GNAZ, GNB1, GNG12, GOLT1B, GPAA1, GPC6, GPHN, GPHRA, GPI, GPR180, GRHL3, GRTP1, GSN, GSTP1, GTF2I, H1-1, H2AC1, H2BC1, H2BC3, H4C1, HACD3, HADHA, HADHB, HAT1, HAUS6, HBB, HBD, HCK, HDAC1, HDAC8, HDAC9, HDX, HEATR1, HEATR3, HEATR6, HIP1R, HK1, HLA-A, HLA-B, HM13, HNRNPA1L2, HNRNPA2B1, HNRNPAB, HNRNPC, HNRNPD, HNRNPDL, HNRNPF, HNRNPH1, HNRNPH2, HNRNPH3, HNRNPK, HNRNPM, HNRNPR, HNRNPU, HNRNPUL1, HRAS, HSP90AA1, HSP90AB1, HSP90B1, HSPA12A, HSPA1A, HSPA1L, HSPA2, HSPA4, HSPA4L, HSPA5, HSPA6, HSPA8, HSPA9, HSPB1, HSPD1, HSPH1, HUWE1, HYCC1, IARS1, IFITM1, IGF2BP1, ILF2, IMMT, IMPA1, IMPDH2, INTS1, INTS2, INTS4, INTS8, IPO11, IPO13, IPO4, IPO5, IPO7, IPO8, IPO9, IQGAP1, IQGAP3, IRAK1, IRS4, ITGA5, ITIH6, KCNK10, KCNN3, KCTD17, KDM5C, KHSRP, KIAA1217, KIF11, KIF2A, KIF5A, KIF5B, KPNA2, KPNB1, KRTCAP2, LAMTOR1, LAMTOR2, LAMTOR3, LANCL1, LARS1, LAS1L, LBR, LDB3, LDHA, LDHB, LEMD2, LETM1, LETMD1, LIMA1, LMBRD2, LMNB1, LPCAT1, LPCAT3, LRBA, LRPPRC, LRRC1, LRRFIP2, LTN1, LYN, LYPLA1, LYZ, MACO1, MAF1, MAGED1, MAGED2, MAGT1, MAP1A, MAP1B, MAP3K7, MAP4, MAP7D1, MARCKSL1, MATR3, MAVS, MB, MBLAC2, MBOAT7, MCM3, MCM4, MDN1, MEAK7, MED16, MELTF, MFSD1, MIB1, MIPOL1, MKI67, MMS19, MOB2, MON2, MPP2, MRPS30, MRPS33, MSH6, MSI1, MT-CO2, MTDH, MTHFD1, MTHFD2, MTOR, MYBBP1A, MYBPC1, MYBPC2, MYH1, MYH10, MYH11, MYH13, MYH14, MYH15, MYH2, MYH3, MYH4, MYH6, MYH7, MYH8, MYH9, MYL1, MYL11, MYL12A, MYL3, MYL4, MYL6, MYL6B, MYO1A, MYO1B, MYO1C, MYO1D, MYO1E, MYO3B, MYO5A, MYO6, MYOM1, MYOM2, MYOZ1, NAP1L1, NAP1L4, NASP, NAV1, NCAM1, NCAPD2, NCAPG, NCAPH2, NCBP1, NCDN, NCLN, NCSTN, NDUFS1, NEB, NELFE, NEMP1, NEXN, NF1, NLRX1, NOL11, NOM1, NONO, NOP56, NOP58, NPEPPS, NPM1, NR2F1, NSF, NSUN5, NUCLEOLIN, NUDC, NUMA1, NUP107, NUP133, NUP155, NUP160, NUP188, NUP205, NUP210, NUP54, NUP93, OAT, OSBPL8, OTUD4, OXR1, P3H3, PABPC1, PABPC4, PACSIN3, PAICS, PALD1, PALM, PARP1, PCBP1, PCDH17, PCNA, PDCD6IP, PDIA6, PDK3, PDLIM7, PDS5A, PELO, PEX3, PFDN2, PFKFB3, PFKL, PFKM, PFKP, PGAM1, PGAM5, PGK1, PGM1, PGRMC2, PHB1, PHB2, PHGDH, PI4KA, PIGG, PIGK, PIGM, PIGO, PIGS, PIK3R2, PKD1, PKD2, PKM, PLEKHG4, PLXNC1, POLD1, POLD3, POLDIP3, POMT2, POU2F1, PPM1B, PPM1G, PPP1R3E, PPP2R1A, PPP2R1B, PPP2R2A, PPP2R5D, PPP3CA, PPP6R1, PPP6R2, PRAF2, PRDX1, PRDX2, PRDX4, PRDX5, PRKAR2A, PRKCSH, PRKDC, PRMT5, PRP4K, PRPF31, PRPF39, PRPF6, PRPF8, PRPH, PRRC2A, PRRC2B, PRSS1, PRSS3, PSD3, PSMA1, PSMA6, PSMA8, PSMB1, PSMB6, PSMB7, PSMC1, PSMC2, PSMC3, PSMC4, PSMC5, PSMC6, PSMD1, PSMD11, PSMD12, PSMD14, PSMD2, PSMD3, PSMD4, PSMD6, PSME4, PTBP1, PTBP2, PTDSS1, PTK7, PTPN1, PUM2, PYCR3, PYGB, PYGM, QTRT2, RAB13, RAB1A, RABAC1, RAC1, RACK1, RAD23B, RADIL, RAI14, RALA, RAP1A, RAP2A, RAP2B, RARS1, RARS2, RBBP4, RBFOX1, RBFOX2, RBM10, RBM39, RCC1, RCN2, RDH14, RDX, REEP6, RELCH, RETREG2, RETREG3, RFC5, RFT1, RIF1, RINT1, RIOK1, RNF11, RO60, RP2, RPA1, RPA3, RPL10A, RPL11, RPL12, RPL13, RPL14, RPL18, RPL19, RPL22, RPL23, RPL23A, RPL24, RPL26L1, RPL27A, RPL29, RPL3, RPL31, RPL34, RPL35, RPL4, RPL5, RPL6, RPL7, RPL7A, RPL8, RPL9, RPLP0, RPLP1, RPLP2, RPN1, RPN2, RPS14, RPS15A, RPS16, RPS18, RPS19, RPS2, RPS20, RPS23, RPS25, RPS26, RPS3, RPS3A, RPS6, RPS7, RPS8, RPS9, RPSA, RPTOR, RRAS2, RRBP1, RSPRY1, RTCB, RTN1, RTN2, RTN3, RTN4, RUSF1, RUVBL1, RUVBL2, RXRA, SAAL1, SACK1H, SAGE1, SAMM50, SCAMP3, SCFD1, SCRIB, SCYL2, SEC16A, SEC61A1, SEC63, SELENON, SERBP1, SF1, SF3A1, SF3B1, SF3B3, SF3B4, SFPQ, SFXN4, SHMT2, SKP1, SLC12A1, SLC12A2, SLC12A5, SLC12A7, SLC12A9, SLC16A1, SLC18B1, SLC1A3, SLC1A4, SLC1A5, SLC22A5, SLC25A1, SLC25A11, SLC25A12, SLC25A13, SLC25A22, SLC25A24, SLC25A3, SLC25A4, SLC25A5, SLC25A6, SLC29A1, SLC29A2, SLC2A1, SLC2A4, SLC30A9, SLC33A1, SLC35B2, SLC35F6, SLC38A1, SLC38A10, SLC38A2, SLC39A10, SLC39A7, SLC3A2, SLC43A1, SLC47A1, SLC4A2, SLC6A15, SLC6A9, SLC7A1, SLC7A3, SLITRK5, SMARCA2, SMC2, SMC4, SMN1, SMPD4, SMPDL3B, SNAP23, SNRNP200, SNRPD1, SNRPD2, SNX13, SNX14, SOWAHA, SPART, SPECC1L, SPIN1, SPINDOC, SPNS1, SPTAN1, SPTBN1, SPTLC1, SPTLC2, SSBP1, SSR1, SSR4, ST13, STAT1, STAU1, STIP1, STK11IP, STK38, STK38L, STT3A, STT3B, STX18, STX3, SUCLG2, SUN2, SUPT16H, SURF4, SV2A, SV2B, SYMPK, SYNCRIP, SYPL1, SYT7, TAB1, TAB3, TACC1, TARDBP, TARS1, TBC1D12, TBC1D15, TBC1D9B, TBCD, TBL2, TBR1, TCP1, TECR, TELO2, TFIP11, TFRC, THADA, TIA1, TIMM23B, TIMM50, TLN1, TM7SF3, TM9SF1, TM9SF2, TM9SF3, TM9SF4, TMEM109, TMEM115, TMEM147, TMEM165, TMEM245, TMEM33, TMEM43, TMEM63A, TMOD1, TMOD2, TMOD3, TMPO, TMX1, TMX3, TMX4, TNNC2, TNNI2, TNNT1, TNNT3, TNPO1, TNPO3, TNRC6B, TOLLIP, TOM1, TOM1L2, TOP1, TOP2A, TOPBP1, TPI1, TPM1, TPM2, TPM3, TPM4, TRAP1, TREML2, TRIM28, TRIM32, TRIP13, TRMT1L, TTC27, TTI1, TTI2, TTN, TTYH3, TUBA1A, TUBA1B, TUBA1C, TUBA4A, TUBA4B, TUBB, TUBB1, TUBB2A, TUBB2B, TUBB3, TUBB4A, TUBB4B, TUBB6, TUBGCP2, TUBGCP3, TUBGCP5, TUFM, TXN, UBA1, UBA52, UBAC2, UBE3C, UBE4A, UBR5, UBTD1, ULBP2, UMPS, UNC45A, UQCRC2, URB2, USP10, USP36, USP9X, VAC14, VARS1, VAT1, VAV1, VCL, VCP, VDAC2, VIM, VMP1, VPS52, WDR6, WDR77, XPO1, XPO4, XPO5, XPO6, XPO7, XPOT, XRCC6, YBX1, YBX3, YES1, YME1L1, YTHDF1, YTHDF2, YWHAE, YWHAG, YWHAQ, YWHAZ, ZBTB41, ZC3H15, ZMPSTE24, ZNF281, ZNF326, ZNF446, ZNG1A, ZSCAN23, ZSWIM2, ZW10, ZYX
Column: JEM_20161270_TableS1.xlsx-IFITM3_interactome-Unnamed_1
Caption: Table S1 (Excel file)

Paper: PMC5379977
